Paper: PMC8260230 (part 3 of 3)
Source: Rummagene, which extracts columns of genes from supplementary tables. Genes are given as human symbols even where the study used another organism, and not in the table's order.

Column: elife-64819-supp4.xlsx-Table_NMP_NSB_CNH-Unnamed_7
Genes (114): ADSS1 ANKMY2 ANXA11 APOE ATIC BEX4 BID CAD CCND2 CCNE1 CDH1 CDX1 CELSR3 CEP120 CHCHD10 CLIC6 COL18A1 COL4A1 DAB2 DHRS7 DNAH11 DPP4 DSG2 EEF1D F11R FAH FBLIM1 FHL1 FRAT2 FST GABRB3 GART GAS6 GFRA3 GLDC GMFG GNA14 GPD2 GPX2 GRSF1 GRWD1 HEATR1 HOXB5 HSPBAP1 IMPDH1 IQGAP1 KCNK1 KRT18 KRT8 KRTCAP3 L1TD1 LAMA5 LLGL2 MDN1 MEIS2 MND1 MTHFD1 NECTIN2 NHERF1 NME3 NR6A1 NT5E PDGFA PDLIM1 PDZK1 PHLDA2 PIK3R1 PKNOX2 PKP2 PLCG2 PLEKHA2 PLP2 PMM1 PODXL POLR1B POLR1D POU5F1 PRSS8 PRTG PWP2 RANGRF RBCK1 RBM47 RBPMS RPL31 RPS4Y2 RRP12 RRP9 SLC13A4 SLC39A4 SLC75A1 SNURF SOX17 SPINT1 SRM STMN2 SULT4A1 TCFL5 TES TMEM82 TNFRSF21 TOMM34 TSHZ1 TSPAN12 UTP4 VARS1 VKORC1 WARS1 WDR43 WDR46 WFIKKN1 ZFHX2 ZMYND11 ZSCAN10

Column: elife-64819-supp4.xlsx-Early_late_vs_Wymeersch_2019-Item
Genes (409): AACS AARD ABAT ACAT2 ACOT7 ACTB ACTG1 ADAM23 ADSS1 AHSP ANKMY2 ANTXR1 ANXA11 ANXA2 ANXA3 ANXA5 APOE ARPP19 ART5 ATIC ATP5F1C BCAT1 BCL11A BCL11B BEX4 BHLHE40 BID BLVRA BMP1 BTF3 CAD CAND1 CASP2 CASP6 CAVIN3 CBX3 CCND2 CCNE1 CCNJL CD40 CD63 CD83 CDH1 CDH2 CDHR1 CDKN1C CDX1 CELSR1 CELSR3 CENPX CHCHD10 CHD3 CHST8 CIB1 CIRBP CITED2 CKB CLIC6 COL2A1 COL4A1 CPN1 CPNE2 CRELD1 CRIP2 CSRP2 CTNNB1 CTSA CTSZ CYP26A1 CYP27A1 CYP51A1 DAZAP2 DENND2B DHRS7 DNAH11 DNMT3B DPP4 DPYSL2 DPYSL4 DSG2 DUSP26 DUSP6 DUT DYNC1I1 DYNLL2 DYSF EEF1A1 EEF1D EFEMP2 EIF3E ELF3 ELK3 EMB ENDOD1 ENO3 EPCAM ETFA ETS2 EXOSC7 F11R FADS1 FAH FAM171A2 FAT1 FBLIM1 FBLN2 FERMT1 FGF17 FGFBP3 FHL1 FKBP11 FMNL3 FN1 FOXD1 FRAT2 FRMD4A FST FSTL4 GABRB3 GAD1 GART GBX2 GCNT2 GCSH GHR GJC1 GJC2 GLDC GLO1 GMFG GMPR GNA14 GNAS GNG12 GPC3 GPD2 GPR83 GPX2 GPX8 GREB1 GRSF1 GTF2E2 H2AZ1 H3-3B HADHB HAS2 HDAC1 HEBP1 HES6 HMGB1 HMGB2 HNRNPA2B1 HNRNPAB HOPX HOXA1 HOXA10 HOXA5 HOXA9 HOXB5 HOXB9 HOXC10 HOXC12 HOXC13 HOXC6 HOXC8 HOXC9 HOXD10 HOXD11 HOXD12 HOXD3 HOXD4 HOXD8 HOXD9 HP1BP3 HSD17B11 HSD17B7 HSP90AA1 HSP90AB1 HSPBAP1 ID3 IDH1 IER3 IGF1R IGF2 IGFBP2 IGFBP3 IGFBP7 IL17RD IQGAP1 IRF2 KCNAB3 KCNK1 KCP KIF26B KLC4 KRT18 KRT8 KRTCAP3 L1TD1 LAMP2 LIMA1 LIMCH1 LIX1 LLGL2 LMO2 LRP12 LYPD6 LYPD6B MACROH2A1 MAGED2 MDK MDN1 MEIS2 MESP1 MFAP2 MFAP4 MFSD2A MLLT3 MND1 MRPL12 MSMO1 MTHFD1 NCAM1 NDFIP1 NDN NDRG2 NDUFS4 NECTIN2 NEFM NES NHERF1 NKD2 NKX1-2 NME3 NNAT NOTCH3 NOTCH4 NPTX2 NR6A1 NRARP NREP NT5E NUAK1 NUDT4 OCIAD2 OGFRL1 OXCT1 PALLD PARD6G PDGFA PDIA5 PDK1 PDZK1 PDZRN3 PEA15 PGM2 PHF10 PHLDA2 PKP2 PLCG2 PLEKHA2 PLEKHG2 PLP2 PMP22 POGK POLR1D POU5F1 PPAT PRKAG2 PRR18 PRSS8 PRTG PSMC5 PTK7 PTMS PTPDC1 PYM1 RAN RANGRF RASA3 RASGRP3 RASL11B RBBP7 RBP1 RBPMS RBPMS2 RCAN3 RELL1 RFTN2 RHBDF1 RHOB RIPPLY3 RNF11 RNF208 RPL11 RPL27 RPL29 RPL31 RPL35 RPL38 RPL8 RPRM RRM1 RRP12 RSPO3 RXRG SALL1 SAMD14 SAMD9L SCARA5 SCD5 SEMA3A SEMA3F SEMA5B SERF1A SERPINF1 SFPQ SH3PXD2B SHISA2 SLC13A4 SLC19A2 SLC1A4 SLC2A6 SLC39A6 SLC4A1 SLC7A3 SMOX SMTNL2 SMUG1 SMYD2 SNRPN SNURF SOCS2 SOD1 SOX17 SP5 SPATS2 SPINT1 SPOCK2 SPSB1 SREBF2 SRSF7 STAT3 STK38L STMN2 STX3 SULF2 SULT4A1 SUSD4 SV2B SYAP1 SYDE1 TALDO1 TAPT1 TBXT TCF12 TCF15 TCF4 TCFL5 TDRD7 TDRKH TENM4 TES TGFBI TIMP2 TIMP3 TMEM123 TMEM132C TMEM50B TMEM82 TMEM98 TNFRSF21 TOB1 TOMM20 TPM1 TPM4 TRH TRIB2 TRIM2 TRIM71 TRPS1 TSPAN13 TSPAN7 TUBA1A TUBA1B TULP4 TXNIP UBE2S UCHL1 UPP1 USP19 VEGFC VIM VKORC1 VSTM2B WARS1 WBP1 WFDC2 WFIKKN1 WHRN WNT5A WNT8A YBX3 YWHAB YWHAG YWHAZ ZEB1 ZKSCAN1 ZSCAN10

Column: elife-64819-supp4.xlsx-Early_late_vs_Wymeersch_2019-Guillot_Chicken_NMPearly_DEGs_up_in_E8_5_NSB
Genes (14): ANKMY2 BCAT1 CDH1 CDX1 GBX2 HSP90AA1 KRT18 MESP1 PDZRN3 PPAT PRTG SOX17 TRIM71 WNT8A

Column: elife-64819-supp4.xlsx-Early_late_vs_Wymeersch_2019-Guillot_Chicken_NMPearly_DEGs_down_in_E8_5_NSB
Genes (7): BLVRA CPN1 CTSA DPYSL4 FN1 PDK1 PGM2

Column: elife-64819-supp4.xlsx-Early_late_vs_Wymeersch_2019-Guillot_Chicken_NMPearly_DEGs_down_in_E10_5_CNH
Genes (8): ANKMY2 CDH1 CDX1 GART KRT18 PDGFA PRTG SOX17

Column: elife-64819-supp4.xlsx-Early_late_vs_Wymeersch_2019-Guillot_Mouse_NMP_early_DEGs_up_in_E8_5_NSB
Genes (35): APOE BCAT1 BEX4 CDH1 CDX1 CHCHD10 CITED2 CRIP2 DNMT3B DUT EEF1D EMB FGFBP3 FKBP11 FST GRSF1 HOXA1 HSP90AA1 KRT18 NEFM NKX1-2 NR6A1 PHLDA2 POLR1D POU5F1 RBBP7 RBP1 RBPMS2 RXRG SLC7A3 STX3 TRH UPP1 WFDC2 WNT8A

Column: elife-64819-supp4.xlsx-Early_late_vs_Wymeersch_2019-Guillot_Mouse_NMP_early_DEGs_down_in_E10_5_CNH
Genes (15): APOE BEX4 CDH1 CDX1 CHCHD10 EEF1D FST GRSF1 KRT18 NR6A1 PHLDA2 PLP2 POLR1D POU5F1 RANGRF

Column: elife-64819-supp4.xlsx-Early_late_vs_Wymeersch_2019-DEGs_up_in_E8_5_NSB_Guillot_Chicken_NMPlate
Genes (5): DUT EEF1D PHLDA2 PMP22 RASGRP3

Column: elife-64819-supp4.xlsx-Early_late_vs_Wymeersch_2019-DEGs_up_in_E8_5_NSB_DEGs_down_in_E10_5_CNH
Genes (74): ADSS1 ANKMY2 ANXA11 APOE ATIC BEX4 CAD CCND2 CCNE1 CDH1 CDX1 CELSR3 CHCHD10 CLIC6 DHRS7 DNAH11 DPP4 DSG2 EEF1D F11R FAH FBLIM1 FHL1 FRAT2 FST GABRB3 GLDC GMFG GNA14 GPD2 GPX2 GRSF1 HSPBAP1 IQGAP1 KCNK1 KRT18 KRT8 KRTCAP3 L1TD1 LLGL2 MDN1 MEIS2 MND1 MTHFD1 NECTIN2 NHERF1 NME3 NR6A1 NT5E PDZK1 PHLDA2 PKP2 PLCG2 PLEKHA2 POLR1D POU5F1 PRSS8 PRTG RBPMS RPL31 RRP12 SLC13A4 SNURF SOX17 SPINT1 STMN2 SULT4A1 TCFL5 TES TMEM82 TNFRSF21 VKORC1 WFIKKN1 ZSCAN10

Column: elife-64819-supp4.xlsx-Early_late_vs_Wymeersch_2019-DEGs_down_in_E8_5_NSB_Guillot_Chicken_NMPlate
Genes (26): ANXA2 ANXA5 DAZAP2 ELK3 GPX8 GREB1 HOXA5 HOXC10 HOXC12 HOXC9 HOXD12 HOXD4 HOXD8 HP1BP3 IGF1R IGFBP2 IL17RD LYPD6B NDFIP1 RASL11B SALL1 TIMP3 VIM WBP1 WNT5A ZEB1

Column: elife-64819-supp4.xlsx-Early_late_vs_Wymeersch_2019-DEGs_down_in_E8_5_NSB_Guillot_Mouse_NMP_late
Genes (52): CCNJL CD63 CDKN1C CHD3 COL2A1 CSRP2 CYP26A1 CYP51A1 DAZAP2 DPYSL2 DUSP6 ETS2 FADS1 FAT1 FGF17 FN1 FOXD1 GPC3 GREB1 HOXA5 HOXC10 HOXC6 HOXC9 HOXD10 HOXD4 HOXD9 IGF1R IGF2 IL17RD KIF26B LIMCH1 MACROH2A1 MAGED2 MLLT3 NCAM1 NRARP PALLD PDK1 PTK7 PTMS RPRM SALL1 SERF1A SLC39A6 SOCS2 SREBF2 SULF2 TCF4 TMEM132C TUBA1A UCHL1 WNT5A

Column: elife-64819-supp4.xlsx-Early_late_vs_Wymeersch_2019-DEGs_down_in_E8_5_NSB_DEGs_up_in_E10_5_CNH
Genes (189): AACS AARD ABAT ACAT2 ADAM23 AHSP ANTXR1 ANXA3 ART5 BCL11A BCL11B BHLHE40 BMP1 CASP2 CASP6 CAVIN3 CCNJL CD40 CD63 CD83 CDHR1 CHD3 CHST8 CIRBP CKB CRELD1 CSRP2 CYP26A1 CYP27A1 CYP51A1 DAZAP2 DENND2B DPYSL2 DPYSL4 DUSP26 DUSP6 DYNC1I1 DYSF EFEMP2 ELF3 ELK3 ENDOD1 ENO3 ETS2 FADS1 FAM171A2 FAT1 FBLN2 FERMT1 FGF17 FMNL3 FOXD1 FRMD4A FSTL4 GAD1 GCNT2 GHR GJC2 GMPR GNG12 GPR83 GPX8 GREB1 HADHB HAS2 HEBP1 HES6 HOPX HOXA5 HOXC10 HOXC12 HOXC13 HOXD10 HOXD12 HOXD3 HOXD4 HP1BP3 HSD17B11 HSD17B7 IDH1 IER3 IGF1R IGFBP2 IGFBP3 IGFBP7 IL17RD IRF2 KCNAB3 KCP KIF26B KLC4 LAMP2 LIMA1 LIMCH1 LMO2 LRP12 LYPD6 LYPD6B MAGED2 MFAP2 MFAP4 MFSD2A MLLT3 MSMO1 NDRG2 NES NKD2 NOTCH3 NOTCH4 NPTX2 NUAK1 NUDT4 OCIAD2 OGFRL1 OXCT1 PALLD PARD6G PDIA5 PEA15 PGM2 PLEKHG2 POGK PRR18 PTPDC1 RASA3 RASL11B RCAN3 RELL1 RFTN2 RHBDF1 RHOB RIPPLY3 RNF11 RNF208 RSPO3 SALL1 SAMD14 SAMD9L SCARA5 SEMA3F SEMA5B SERF1A SERPINF1 SH3PXD2B SHISA2 SLC19A2 SLC1A4 SLC2A6 SLC39A6 SLC4A1 SMOX SMUG1 SMYD2 SOCS2 SPOCK2 SPSB1 SREBF2 STAT3 STK38L SULF2 SUSD4 SV2B SYAP1 SYDE1 TAPT1 TBXT TCF15 TCF4 TDRD7 TDRKH TENM4 TGFBI TIMP2 TMEM50B TMEM98 TOB1 TPM1 TRIB2 TRPS1 TSPAN7 TUBA1A TULP4 TXNIP VEGFC VSTM2B WHRN WNT5A ZEB1 ZKSCAN1

Column: elife-64819-supp4.xlsx-Early_late_vs_Wymeersch_2019-Guillot_Chicken_NMPlate_DEGs_up_in_E10_5_CNH
Genes (20): CPNE2 DAZAP2 ELK3 GPX8 GREB1 HOXA5 HOXC10 HOXC12 HOXD12 HOXD4 HP1BP3 IGF1R IGFBP2 IL17RD LYPD6B RASL11B RRM1 SALL1 WNT5A ZEB1

Column: elife-64819-supp4.xlsx-Early_late_vs_Wymeersch_2019-Guillot_Chicken_NMPlate_DEGs_down_in_E10_5_CNH
Genes (6): BID COL4A1 EEF1D HOXB5 PHLDA2 WARS1

Column: elife-64819-supp4.xlsx-Early_late_vs_Wymeersch_2019-Guillot_Mouse_NMP_late_DEGs_up_in_E10_5_CNH
Genes (44): CCNJL CD63 CELSR1 CHD3 CIB1 CSRP2 CYP26A1 CYP51A1 DAZAP2 DPYSL2 DUSP6 ETS2 FADS1 FAT1 FGF17 FOXD1 GNAS GREB1 HOXA5 HOXC10 HOXD10 HOXD4 IGF1R IL17RD KIF26B LIMCH1 LIX1 MAGED2 MLLT3 NDN NNAT PALLD PRKAG2 SALL1 SCD5 SERF1A SLC39A6 SOCS2 SREBF2 SULF2 TCF4 TRIM2 TUBA1A WNT5A

Column: elife-64819-supp5.xlsx-Table_NMP_genes-Guillot_NMP_Chicken_all_stages; elife-64819-supp5.xlsx-Table_NMP_for_comparison-This_study
Caption: discovery rate (FDR) < 0.05) and mouse (top 350 genes, FDR < 0.05) datasets (**Supplementary file 5**)  Comparative analysis of the neuromesodermal progenitor (NMP) gene lists in mouse, chicken, and human models.We used the list of differentially expressed genes (DEGs) identified in Dias et al., 2020, Guibentif et al., 2021; Gouti et al., 2017; the top 350 genes of Table 5 from Guibentif et al., 2021. For the human gene list, we computed the list of DEG in the NMP cluster compared to the pluripotent stem cell cluster and took the 350 top genes from the Diaz-Cuadros et al., 2020 study. For the list identified in this study, the genes that were kept are those that have a false discovery rate (FDR) > 0.05. To maintain a comparable number of genes, we decided to take only the top 350 genes when more than 1000 genes had an FDR > 0.05 The comparison table was done by using http://www.molbiotools.com/listcompare. For each analysis, we provide the matrix with the number of genes that are shared between two gene lists. We also give the list of the shared items between all the lists and the gene list that intersect between two gene lists
Genes (298): ABHD17B ABHD18 ACTG1 ACVR2B ADAMTS18 ADCY5 ADD3 AKAP12 ALDH7A1 ANP32B AOPEP AP5M1 APBB1IP APC APCDD1 APLP2 ARHGAP21 ARHGAP24 ARHGAP8 ARHGEF9 ARID1B ARL1 ASB13 ATP2B1 ATP5F1B ATP5F1D AXIN2 B3GNT3 B3GNT7 B4GALT1 BAG3 BAMBI BAZ2B BICD2 BID BIRC2 BIVM BRSK2 BTBD3 BTNL2 C3orf70 CCNH CD3E CD63 CD99 CDH2 CDK2AP1 CDX4 CHAC2 CHIC1 CHRNG CHST15 CMTM3 CMTM8 CNGB3 COL3A1 COL4A1 COMTD1 COX7C CPNE2 CREB3 CTNNB1 CTNNBIP1 CTNS CTSV CYB5D2 DAZAP2 DENND5A DHCR7 DHX37 DISP1 DIXDC1 DLL1 DRAXIN DSTN DUSP5 DYRK2 EDEM2 EEF1D EEF2 EIF3H ENHO EPHA1 ERBB2 ERCC5 EVX1 EWSR1 F2RL1 F7 FAM3C FBLN1 FBN1 FER FEZ1 FGF1 FGF10 FGF13 FGF18 FGF19 FGF3 FGF8 FUBP1 FZD6 GAD1 GCNT1 GJA1 GLG1 GNAI3 GPM6A GREB1 GRIK1 GULP1 GXYLT1 GYG2 H2AZ2 HAS2 HDGF HDGFL3 HES1 HEXB HMGB2 HMGB3 HMGCR HMOX1 HNRNPA1 HOXA11 HOXA3 HOXA4 HOXA5 HOXA6 HOXA7 HOXA9 HOXB13 HOXB5 HOXB7 HOXB8 HOXB9 HOXC12 HOXC9 HOXD11 HOXD12 HOXD4 HOXD8 ID4 IFT56 IGF1R IL17RD IL20RA ILF2 ITGA4 JARID2 JPT1 KCNK17 KCNN1 KIDINS220 KIF21A KIF26A KIF3B KIF5C KLHL27 LDHB LEFTY2 LGALS8 LMO4 LPGAT1 LRP11 LRRC34 LYPD6B MACROH2A2 MAF MAFK MAOA MBNL3 METTL21A METTL6 MEX3B MFAP3 MFSD2B MID1IP1 MKRN1 MPZL2 MSGN1 MSX1 MT-ND4L NASP NBEAL2 NDC1 NKAIN4 NOTCH1 NPM3 NPTN NSUN3 NUCB2 NUP205 OTOGL P4HB PALD1 PCBD1 PDE10A PDE6D PDIA3 PDIA6 PDZRN3 PHACTR1 PIK3R5 PIP4K2A PPP1R14C PREPL PROK1 PRTG PSMD1 PTCHD1 PTGDR PTK7 PTPRM PUM1 PYGO1 RAB22A RAB6A RAC3 RACK1 RALGPS2 RALY RANBP9 RASGRP3 RC3H1 REEP1 REPS1 RIPK2 RORA RSPO2 RUFY3 S100A6 S1PR1 SACS SALL1 SAP130 SARNP SAT1 SCD SCOC SDC3 SERBP1 SERINC1 SERPINC1 SH3D19 SKAP2 SLC16A1 SLC25A26 SLC2A1 SLC49A4 SMARCD2 SMC6 SNX10 SOD1 SP5 SP8 SPRY2 SS18L1 STMN1 SYNDIG1 SYNE2 TBXT TCF12 TENM4 TESC TIMM50 TKT TMEM123 TMEM131L TMEM154 TMEM163 TMEM35B TMEM64 TOMM6 TPP1 TPST1 TRPM2 TUBA1A TUBA1B TWSG1 TXNDC5 UBR7 UGT8 UNG UPP1 VAV3 VSTM5 WAS WLS WNT3A WNT5A WNT5B WNT8A XBP1 YTHDC1 ZBED1 ZBTB2

Column: elife-64819-supp5.xlsx-Table_NMP_genes-Guillot_Mouse_Top350; elife-64819-supp5.xlsx-Table_NMP_for_comparison-Unnamed_1
Genes (330): ACER2 ACOT7 ACRBP ADH5 ALCAM ALPL APBA2 APELA APEX1 APLN ARHGEF26 ARID3B ARL4A ARMC10 ARMCX1 ASPHD2 ASPSCR1 ATP6V0E2 ATP6V1F AXIN2 B3GNT7 BCAT1 BEX1 BEX4 BNIP3L CALM1 CALM2 CAMKV CASP3 CBX1 CBY1 CCND1 CCND2 CCNJL CD24 CD81 CDCA7 CDCA7L CDH2 CDK4 CDKN1A CDX1 CDX2 CDX4 CELF4 CELSR1 CENPW CENPX CHD3 CHST7 CITED2 CLDN9 CNTFR COX7C CRABP2 CRMP1 CTBP2 CTH CUEDC2 CXXC5 CYB5R4 CYP26A1 CYSTM1 DAB1 DBI DEK DKK4 DNMT3A DST DUSP4 DUSP6 DUT EBP EEF1AKMT1 EIF1AX ENO1 EPHA1 EPHA4 EPHA5 EPHX2 EPOP ETV4 ETV5 EVX1 EZR F11R FABP5 FABP7 FAM162A FAM222A FBLIM1 FBLN1 FBLN2 FGF17 FGF8 FGFBP3 FKBP3 FKBP4 FLYWCH2 FOXB1 FSCN1 FST FZD10 GABRG1 GAP43 GAPDH GBX2 GCAT GJA1 GJC1 GLDC GLUL GNA14 GNAI2 GPC4 GPM6A GPX7 GREB1 GRSF1 GTF3A H2AZ1 H2AZ2 H3-3A HACD2 HES3 HES6 HES7 HEXB HMGB3 HMGN5 HOXA1 HOXA3 HOXA4 HOXA5 HOXA7 HOXA9 HOXB1 HOXB2 HOXB3 HOXB4 HOXB6 HOXB7 HOXB8 HOXB9 HOXC4 HOXC6 HOXC8 HOXC9 HOXD4 HSP90AB1 IER2 IFNGR2 IGDCC3 IGFBP2 IL17RD LAD1 LDHA LDHB LEF1 LEMD1 LHPP LIN28A LIX1 LPAR4 LRRC42 MAP1B MAPK12 MARCKSL1 MCC MCM7 MDH1 MDK MEIS3 METTL26 MFGE8 MGST1 MIF MKRN1 MLLT3 MOB1B MOSPD1 MPHOSPH8 MSI2 MSX1 MYCL MYL12B NAAA NCAM1 NDUFS4 NEFL NEFM NHERF1 NIPSNAP1 NKD1 NKX1-2 NME5 NMRAL1 NOTUM NPM1 NR6A1 NRXN2 NSG1 NT5E NXN OAT ORMDL2 PABPC1 PAICS PAIP2 PAK1 PCDH1 PCDH11X PCLAF PCSK1 PDGFA PGAM1 PGK1 PHC1 PHLDA3 PID1 PIGX PIM1 PITRM1 PKM PLA2G7 PLGRKT PLPP4 PLPPR1 PMAIP1 POLR1H PORCN POU5F1 PPDPF PPIA PRDX4 PRICKLE1 PROM1 PRR13 PRTG PSIP1 PTBP2 PTK7 PTMA PTN PYCR1 RAB38 RANBP1 RARG RBP1 RCN2 RGMA RGS12 RNASE1 ROR2 RPS2 RSPO3 RXRG SALL3 SALL4 SCD5 SELENOH SEM1 SEMA3E SEMA6A SET SFRP2 SHF SINHCAF SKAP2 SLAIN1 SLC16A2 SLC2A1 SLC2A3 SLC37A3 SMIM3 SNX10 SOX11 SOX2 SOX3 SP5 SP8 SPINT1 SPINT2 SPRY4 SSBP1 STMN1 STMN2 STRBP SULT4A1 SUSD4 TBXT TCEA3 TCEAL8 TCF7 TEAD2 TECR TGIF1 THBS3 THY1 TLE5 TLX2 TMA7 TMEM132C TMEM59L TMSB4X TNFRSF19 TP53 TPD52 TPI1 TRH TRIM2 TSPAN13 TSPAN3 TSPO TUBA1A TUBB TUBB2B UBE2D1 UCHL1 WFDC2 WFIKKN1 WLS WNT3A WNT5A WNT5B WNT8A YPEL1 YWHAQ ZMYND8 ZYX

Column: elife-64819-supp5.xlsx-Table_NMP_genes-Guibentif_Top350; elife-64819-supp5.xlsx-Table_NMP_for_comparison-Guibentif_et_al_2021
Genes (330): ACER2 ACOT7 ACRBP ADGRA3 AGTRAP ALCAM ALDH1A2 ALDOA ANXA5 AP1S2 AP3S1 APBA2 APELA APLN APLNR APOE ARL4C ARL4D ARMC10 ARMCX1 ASAH1 ATP6V0E2 ATP6V1F B3GNT7 BAMBI BCAT1 BEX1 BEX4 BNIP3 BST2 BTLA CACNA1A CALD1 CALM2 CAPN2 CDH1 CDH2 CDKN1A CDKN1C CDX1 CDX2 CELF4 CFC1 CHCHD10 CHST7 CITED1 CITED2 CLDN6 CLDN7 CLDND1 CMTM8 CNN2 CNTFR CPA2 CPE CRABP1 CRABP2 CRIP2 CRMP1 CTBP2 CTHRC1 CUEDC2 CXCL12 CYB5A CYP26A1 DDAH1 DDIT4 DLL1 DLL3 DNMT3B DUSP6 DUSP9 DYNLL1 EEF1AKMT1 EIF4EBP1 EMB ENO1 EPB41L3 EPCAM EPHA1 EPHA2 EPHA4 ERAS ETV4 EVX1 EZR F11R F2RL1 FABP5 FBLIM1 FBXO44 FGF17 FGF3 FGF4 FGF5 FGF8 FN1 FOXB1 FOXC1 FOXC2 FOXF1 FRZB FST FZD10 GAL GALNT12 GAPDH GAS1 GATA4 GATA6 GBX2 GCAT GFRA3 GLDC GLRX GNAI2 GNG3 GNG5 GPC3 GRB7 GREB1 GRSF1 GSTA4 GSTT2 H3-3A HDAC1 HES3 HES7 HMGA2 HMGN1 HOXA1 HOXB1 HOXB2 HTRA1 ID2 ID3 IER2 IFITM1 IGFBP2 IGFBP4 INA INKA1 IRX1 IRX5 ISYNA1 ITM2A JUN KCTD6 KHDRBS1 KLHL6 KLHL7 KRT18 L1TD1 LAPTM4B LDB2 LDHA LDHB LEF1 LEFTY2 LFNG LHFPL6 LHPP LHX1 LMO1 LMO2 LY6E MACROH2A1 MACROH2A2 MAGED1 MAP1B MCC MEIS2 MESP1 MESP2 MEST MGST1 MID1IP1 MIF MKRN1 MOGAT2 MPC2 MRFAP1 MRPS6 MYL12B MYL7 MYRFL NANOG NAPRT NDRG2 NECTIN2 NEFL NEFM NFIL3 NIPSNAP1 NKX1-2 NNAT NOL7 NOTCH1 NOTUM NPDC1 NRARP OAT ODC1 PARP1 PBX1 PCBP4 PCDH19 PCDH8 PCSK1N PDGFA PDGFRA PDLIM2 PDLIM4 PDPN PDZK1 PGAM1 PGK1 PHC1 PHGDH PHLDA1 PHLDA2 PHLDB2 PIM1 PIM2 PKM PLA2G12A PLEKHF2 PLPP4 PLS3 POLR2H POU5F1 PPIC PRDX6 PRICKLE1 PROM1 PRTG PRXL2A PSIP1 PSORS1C2 PTH1R PTN PYCR2 QPRT RAB25 RASGRP2 RASGRP3 RASL11A RBBP7 RBM38 RBMS1 RBP1 RBPMS2 RFTN1 RGS17 RHBG RIGI RIPPLY2 RPS6KA4 RSPO3 RXRG S100A10 SEMA6A SERPINH1 SET SFRP1 SH3GL3 SLC16A3 SLC25A4 SLC29A1 SLC2A1 SLC2A3 SLC38A4 SLC5A5 SLC6A6 SLC7A3 SMARCD3 SMC6 SNAI1 SNRPN SNX10 SOCS2 SOX2 SOX3 SP5 SP8 SPARC SPINT1 SPINT2 STMN2 SYCE2 SYNGR2 TAGLN2 TBX6 TBXT TCEA3 TCEAL5 TCEAL8 TCEAL9 TCF15 TENM4 TFPI THY1 TLCD3B TLE5 TMEM238 TMEM54 TMEM59L TMSB10 TOM1L1 TOR3A TPD52 TPI1 TPM4 TRH TSPAN13 TUBA1A TUBB3 TWIST1 UCHL1 UPP1 UTF1 WFDC2 WNT2 WNT3A WNT5A WNT5B WNT8A YBX1 YPEL3 ZCCHC18

Column: elife-64819-supp5.xlsx-Table_NMP_genes-Diaz-Cuadros_NMP_human; elife-64819-supp5.xlsx-Table_NMP_for_comparison-Diaz-Cuadros_et_al_2020
Genes (335): ADAM19 ADRA2C ALDH3A2 AMOTL1 ANP32B APCDD1 APLNR APOE ARL4C ATP5F1E ATP5ME ATP5MF ATP5MJ ATP5PO AXIN2 B3GNT7 BAZ1A BEX3 BMP2 BNIP3 C19orf53 C5 CAMKK2 CARM1 CCND1 CCND2 CCT5 CCT8 CDA CDH2 CDX1 CDX2 CFL1 CHCHD10 CHD7 CIRBP CKB CLIC1 CLN8 CNTNAP2 COL6A1 COMMD7 COPE COX4I1 COX5A COX6B1 COX7B CRABP2 CTXN1 CXXC5 CYFIP1 CYP1B1 DCLK1 DHCR24 DKK1 DRG1 DSEL DSP DUSP5 EDF1 EEF1D EFEMP1 EFNB2 EGR1 EIF1 EIF3K EIF4A1 EIF4EBP1 ENO1 EOGT EOMES EPHA4 EPHX1 ERGIC3 ERP29 EVX1 EXOSC8 FAAP20 FABP5 FADS1 FAM167A FAM53B FASN FAU FGF17 FGF19 FGF4 FOXA2 FOXB1 FOXH1 FSCN1 FST FTH1 FTL GABRB2 GAD1 GAL GAP43 GAPDH GATA6 GBX2 GCNT1 GJA1 GLIPR1L1 GMPR GNAL GNB4 GPX4 GRM4 GSC GSTO1 GSTP1 H1-10 H2AZ1 H3-3B HDGF HES6 HHLA1 HMGA1 HMGN2 HNRNPDL HOXA1 HSP90AA1 HSPA8 ID2 IDH1 IER2 IER3 IFITM3 IGDCC3 IL17RD ITGB5 JPT1 KCNG1 KRT18 KRT8 LDB2 LDHA LDHB LEF1 LONRF1 LZTS1 MACROH2A1 MACROH2A2 MAGED1 MAP1B MAP2K2 MARCKS MAT2A MBNL3 MDK METAP2 MEX3A MIXL1 MLLT6 MRPL12 MRPS15 MRPS21 MT-ATP8 MT-CYB MT-ND2 MT-ND4L MT-ND5 NACA NEDD8 NIPA2 NKD1 NKX1-2 NME1 NME2 NME4 NODAL NPM1 NPM3 NQO2 NRBP1 NXN ODC1 P3H2 P4HB PA2G4 PCDH10 PCSK9 PGM1 PHLDB2 PINK1 PKM PMEPA1 PPIA PPP1R16A PREX1 PRKCSH PRKX PRTG PSAT1 PSMD9 PTBP1 PTK7 PTMS RACK1 RANBP1 RBM8A RBMX RBP1 RCN1 RHBDF1 RHOBTB3 RNF24 ROR2 RPL10 RPL10A RPL11 RPL12 RPL13 RPL13A RPL14 RPL15 RPL17 RPL18 RPL18A RPL19 RPL21 RPL22 RPL23 RPL24 RPL26 RPL27A RPL28 RPL29 RPL3 RPL30 RPL31 RPL32 RPL34 RPL35 RPL35A RPL36 RPL36A RPL36AL RPL37 RPL37A RPL38 RPL39 RPL4 RPL41 RPL6 RPL7 RPL8 RPL9 RPLP0 RPLP1 RPLP2 RPS10 RPS11 RPS12 RPS13 RPS14 RPS15 RPS16 RPS17 RPS18 RPS19 RPS2 RPS20 RPS21 RPS23 RPS24 RPS26 RPS27 RPS27A RPS28 RPS3 RPS3A RPS4X RPS5 RPS6 RPS8 RPS9 RPSA S100A11 SERPINB9 SERPINE2 SHISAL2B SHMT2 SKA1 SLC25A1 SLC25A3 SLC25A6 SLC2A3 SLC39A8 SLC3A2 SLC7A5 SLIT2 SNRPB SNRPD1 SNRPE SOWAHC SOX4 SP5 SP8 SPATC1L SSBP1 SSR2 TBXT TCF4 TCF7 TIMM8B TLE3 TMA7 TMEM123 TMSB10 TOMM7 TRIM28 TRIP10 TUBA1B TUBB2A TUBB2B TUBB4B UBA52 UBC UBL5 UQCRH UROD USP3 VAMP8 VANGL1 VGLL4 WARS1 WLS WNT5B XRCC6 YARS1 YWHAZ ZC3HAV1 ZNF664

Column: elife-64819-supp5.xlsx-Table_NMP_for_comparison-Gouti_et_al_2017
Genes (77): ADAMTS9 AGO1 ALCAM CDH1 CDX1 CGNL1 CLDN9 CYP26A1 DSG2 EBF2 ETS2 FABP7 FAT3 FBN2 FGF17 FOXD1 FOXH1 FRZB FST GCNT2 GNB1 GRSF1 HES1 HOXA10 HOXA7 HOXA9 HOXC10 HOXC6 HOXC9 HOXD10 HOXD11 HOXD8 HOXD9 HSD11B2 ID3 IFIH1 IGFBP5 INA KIF26B KIFC2 LIMA1 LIMCH1 LIX1 LPAR4 LRP2 MFAP4 MOB1B MSMO1 MYO5B NR6A1 NSDHL NT5E PDE4D PDK1 PLAGL1 POU5F1 PRTG PTPRZ1 RXRG SCN2B SERINC5 SLC19A2 SMOC2 SMUG1 SOCS2 SPACA6 SPARCL1 STC2 TPM1 TRIL TUBA1A UCHL1 UPP1 WNT5A WNT8A ZBTB16 ZIC3

Column: elife-64819-supp5.xlsx-All_gene_list_intersect-Item
Genes (285): ACER2 ACOT7 ACRBP AGO1 ALCAM ALPL ANP32B APBA2 APCDD1 APELA APLN APLNR APOE ARID3B ARL4C ARMC10 ARMCX1 ATP6V0E2 ATP6V1F AXIN2 B3GNT7 BAMBI BCAT1 BEX1 BEX4 BNIP3 BST2 CALM2 CCND1 CCND2 CCNJL CD24 CDH1 CDH2 CDKN1A CDX1 CDX2 CDX4 CELF4 CELSR1 CHCHD10 CHD3 CHST7 CITED2 CLDN9 CMTM8 CNTFR COX7C CRABP2 CRMP1 CTBP2 CUEDC2 CXXC5 CYP26A1 CYSTM1 DLL1 DUSP5 DUSP6 EEF1AKMT1 EEF1D EIF4EBP1 ENO1 EPCAM EPHA1 EPHA2 EPHA4 ERAS ETV4 ETV5 EVX1 EZR F11R F2RL1 FABP5 FABP7 FBLIM1 FBLN1 FGF17 FGF19 FGF3 FGF4 FGF8 FGFBP3 FOXB1 FOXD1 FOXH1 FRZB FSCN1 FST FZD10 GAD1 GAL GAP43 GAPDH GATA6 GBX2 GCAT GCNT1 GJA1 GLDC GNAI2 GPM6A GRB7 GREB1 GRSF1 H2AZ1 H2AZ2 H3-3A HDGF HES1 HES3 HES6 HES7 HEXB HMGB3 HOXA1 HOXA10 HOXA3 HOXA4 HOXA5 HOXA7 HOXA9 HOXB1 HOXB2 HOXB7 HOXB8 HOXB9 HOXC10 HOXC4 HOXC6 HOXC9 HOXD10 HOXD11 HOXD4 HOXD8 HSP90AB1 ID2 ID3 IER2 IFIH1 IFNGR2 IGDCC3 IGF1R IGFBP2 IL17RD INA JARID2 JPT1 KRT18 LDB2 LDHA LDHB LEF1 LEFTY2 LHPP LIN28A LIX1 LPAR4 LRP2 MACROH2A1 MACROH2A2 MAGED1 MAP1B MBNL3 MCC MDK MGST1 MID1IP1 MIF MKRN1 MLLT3 MOB1B MSX1 MYCL MYL12B NCAM1 NECTIN2 NEFL NEFM NIPSNAP1 NKD1 NKX1-2 NOTCH1 NOTUM NPM1 NPM3 NR6A1 NT5E NXN OAT ODC1 P4HB PABPC1 PAK1 PCDH1 PCSK1N PCSK9 PDGFA PDK1 PDPN PGAM1 PGK1 PHC1 PHLDB2 PIM1 PIM2 PITRM1 PKM PLA2G7 PLAGL1 PLPP4 PLS3 PMAIP1 POU5F1 PPIA PRICKLE1 PROM1 PRTG PSIP1 PTK7 PTN RACK1 RANBP1 RASGRP2 RASGRP3 RBP1 ROR2 RPS2 RSPO3 RXRG SALL3 SALL4 SCD5 SCN2B SEMA3E SEMA6A SET SFRP2 SKAP2 SLC16A3 SLC2A1 SLC2A3 SLC7A3 SMC6 SNX10 SOCS2 SOX2 SOX3 SP5 SP8 SPINT1 SPINT2 SSBP1 STMN1 STMN2 TBXT TCEA3 TCEAL8 TCF7 TENM4 THY1 TLE5 TMA7 TMEM123 TMEM59L TMSB10 TPD52 TPI1 TRH TSPAN13 TUBA1A TUBA1B TUBB2B TUBB4B UCHL1 UPP1 UTF1 WFDC2 WLS WNT3A WNT5A WNT5B WNT8A ZIC5 ZMYND8

Column: elife-64819-supp5.xlsx-2_by_2_Gene_list_Intersect-Guillot_NMP_Chicken_all_stages_Guillot_Mouse_Top350; elife-64819-supp5.xlsx-chickenvsmousevshumanNMPs-Guillot_NMP_Chicken_all_stages_Guillot_Mouse_Top350
Genes (44): AXIN2 B3GNT7 CDH2 CDX4 COX7C EPHA1 EVX1 FBLN1 FGF8 GJA1 GPM6A GREB1 H2AZ2 HEXB HMGB3 HOXA3 HOXA4 HOXA5 HOXA7 HOXA9 HOXB7 HOXB8 HOXB9 HOXC9 HOXD4 IL17RD LDHB MKRN1 MSX1 PRTG PTK7 SKAP2 SLC2A1 SNX10 SP5 SP8 STMN1 TBXT TUBA1A WLS WNT3A WNT5A WNT5B WNT8A

Column: elife-64819-supp5.xlsx-2_by_2_Gene_list_Intersect-Guillot_NMP_Chicken_all_stages_Diaz-Cuadros_NMP_human; elife-64819-supp5.xlsx-chickenvsmousevshumanNMPs-Guillot_NMP_Chicken_all_stages_Diaz-Cuadros_NMP_human
Genes (30): ANP32B APCDD1 AXIN2 B3GNT7 CDH2 DUSP5 EEF1D EVX1 FGF19 GAD1 GCNT1 GJA1 HDGF IL17RD JPT1 LDHB MACROH2A2 MBNL3 NPM3 P4HB PRTG PTK7 RACK1 SP5 SP8 TBXT TMEM123 TUBA1B WLS WNT5B

Column: elife-64819-supp5.xlsx-2_by_2_Gene_list_Intersect-Guillot_NMP_Chicken_all_stages_Diaz-Cuadros_mouse_E9_5
Genes (12): GREB1 HOXA5 HOXC9 HOXD11 IGF1R IL17RD JARID2 MKRN1 PTK7 SLC2A1 TUBA1A WNT5A

Column: elife-64819-supp5.xlsx-2_by_2_Gene_list_Intersect-Guillot_NMP_Chicken_all_stages_Guibentif_Top350
Genes (32): B3GNT7 BAMBI CDH2 CMTM8 DLL1 EPHA1 EVX1 F2RL1 FGF3 FGF8 GREB1 LDHB LEFTY2 MACROH2A2 MID1IP1 MKRN1 NOTCH1 PRTG RASGRP3 SLC2A1 SMC6 SNX10 SP5 SP8 TBXT TENM4 TUBA1A UPP1 WNT3A WNT5A WNT5B WNT8A

Column: elife-64819-supp5.xlsx-2_by_2_Gene_list_Intersect-Guillot_NMP_Chicken_all_stages_Gouti_NMP_module_1_E8_5_module_2_E9_5
Genes (11): HES1 HOXA7 HOXA9 HOXC9 HOXD11 HOXD8 PRTG TUBA1A UPP1 WNT5A WNT8A

Column: elife-64819-supp5.xlsx-2_by_2_Gene_list_Intersect-Guillot_Mouse_Top350_Diaz-Cuadros_NMP_human; elife-64819-supp5.xlsx-chickenvsmousevshumanNMPs-Guillot_Mouse_Top350_Diaz-Cuadros_NMP_human
Genes (54): AXIN2 B3GNT7 CCND1 CCND2 CDH2 CDX1 CDX2 CRABP2 CXXC5 ENO1 EPHA4 EVX1 FABP5 FGF17 FOXB1 FSCN1 FST GAP43 GAPDH GBX2 GJA1 H2AZ1 HES6 HOXA1 IER2 IGDCC3 IL17RD LDHA LDHB LEF1 MAP1B MDK NKD1 NKX1-2 NPM1 NXN PKM PPIA PRTG PTK7 RANBP1 RBP1 ROR2 RPS2 SLC2A3 SP5 SP8 SSBP1 TBXT TCF7 TMA7 TUBB2B WLS WNT5B

Column: elife-64819-supp5.xlsx-2_by_2_Gene_list_Intersect-Guillot_Mouse_Top350_Diaz-Cuadros_mouse_E9_5
Genes (66): ACOT7 ARID3B BEX1 BEX4 CCND1 CCNJL CD24 CDX2 CELSR1 CHD3 CNTFR CRABP2 CYP26A1 CYSTM1 DUSP6 ENO1 ETV5 EZR FABP5 FGF17 FOXB1 GBX2 GLDC GREB1 HES3 HES6 HOXA5 HOXC4 HOXC6 HOXC9 HSP90AB1 IFNGR2 IGFBP2 IL17RD LDHA LHPP LIN28A LIX1 MAP1B MKRN1 MLLT3 MYCL NCAM1 NKX1-2 OAT PABPC1 PGK1 PITRM1 PKM PMAIP1 PSIP1 PTK7 SALL3 SALL4 SCD5 SFRP2 SLC2A1 SLC2A3 SOX2 SOX3 TPI1 TUBA1A TUBB2B UCHL1 WNT5A ZMYND8

Column: elife-64819-supp5.xlsx-2_by_2_Gene_list_Intersect-Guillot_Mouse_Top350_Guibentif_Top350
Genes (121): ACER2 ACOT7 ACRBP ALCAM APBA2 APELA APLN ARMC10 ARMCX1 ATP6V0E2 ATP6V1F B3GNT7 BCAT1 BEX1 BEX4 CALM2 CDH2 CDKN1A CDX1 CDX2 CELF4 CHST7 CITED2 CNTFR CRABP2 CRMP1 CTBP2 CUEDC2 CYP26A1 DUSP6 EEF1AKMT1 ENO1 EPHA1 EPHA4 ETV4 EVX1 EZR F11R FABP5 FBLIM1 FGF17 FGF8 FOXB1 FST FZD10 GAPDH GBX2 GCAT GLDC GNAI2 GREB1 GRSF1 H3-3A HES3 HES7 HOXA1 HOXB1 HOXB2 IER2 IGFBP2 LDHA LDHB LEF1 LHPP MAP1B MCC MGST1 MIF MKRN1 MYL12B NEFL NEFM NIPSNAP1 NKX1-2 NOTUM OAT PDGFA PGAM1 PGK1 PHC1 PIM1 PKM PLPP4 POU5F1 PRICKLE1 PROM1 PRTG PSIP1 PTN RBP1 RSPO3 RXRG SEMA6A SET SLC2A1 SLC2A3 SNX10 SOX2 SOX3 SP5 SP8 SPINT1 SPINT2 STMN2 TBXT TCEA3 TCEAL8 THY1 TLE5 TMEM59L TPD52 TPI1 TRH TSPAN13 TUBA1A UCHL1 WFDC2 WNT3A WNT5A WNT5B WNT8A

Column: elife-64819-supp5.xlsx-2_by_2_Gene_list_Intersect-Guillot_Mouse_Top350_Dias_NMP_Cluster_1_E8_0
Genes (20): ALPL APELA B3GNT7 FGFBP3 HES3 MCC NKX1-2 PAK1 PCDH1 PDGFA PHC1 PLA2G7 PMAIP1 PTN SEMA3E SLC2A3 SOX3 THY1 TRH WNT8A

Column: elife-64819-supp5.xlsx-2_by_2_Gene_list_Intersect-Guillot_Mouse_Top350_Gouti_NMP_module_1_E8_5_module_2_E9_5
Genes (24): ALCAM CDX1 CLDN9 CYP26A1 FABP7 FGF17 FST GRSF1 HOXA7 HOXA9 HOXC6 HOXC9 LIX1 LPAR4 MOB1B NR6A1 NT5E POU5F1 PRTG RXRG TUBA1A UCHL1 WNT5A WNT8A

Column: elife-64819-supp5.xlsx-2_by_2_Gene_list_Intersect-Diaz-Cuadros_NMP_human_Diaz-Cuadros_mouse_E9_5
Genes (21): BNIP3 CCND1 CDX2 CRABP2 ENO1 FABP5 FGF17 FOXB1 GBX2 HES6 ID2 IL17RD LDHA MAP1B NKX1-2 PCSK9 PKM PTK7 SLC2A3 TUBB2B TUBB4B

Column: elife-64819-supp5.xlsx-2_by_2_Gene_list_Intersect-Diaz-Cuadros_NMP_human_Guibentif_Top350
Genes (47): APLNR APOE ARL4C B3GNT7 BNIP3 CDH2 CDX1 CDX2 CHCHD10 CRABP2 EIF4EBP1 ENO1 EPHA4 EVX1 FABP5 FGF17 FGF4 FOXB1 FST GAL GAPDH GATA6 GBX2 HOXA1 ID2 IER2 KRT18 LDB2 LDHA LDHB LEF1 MACROH2A1 MACROH2A2 MAGED1 MAP1B NKX1-2 ODC1 PHLDB2 PKM PRTG RBP1 SLC2A3 SP5 SP8 TBXT TMSB10 WNT5B

Column: elife-64819-supp5.xlsx-2_by_2_Gene_list_Intersect-Diaz-Cuadros_NMP_human_Dias_NMP_Cluster_1_E8_0
Genes (8): APOE ARL4C B3GNT7 BNIP3 CHCHD10 ID2 NKX1-2 SLC2A3

Column: elife-64819-supp5.xlsx-2_by_2_Gene_list_Intersect-Diaz-Cuadros_NMP_human_Gouti_NMP_module_1_E8_5_module_2_E9_5
Genes (5): CDX1 FGF17 FOXH1 FST PRTG

Column: elife-64819-supp5.xlsx-2_by_2_Gene_list_Intersect-Diaz-Cuadros_mouse_E9_5_Guibentif_Top350
Genes (39): ACOT7 BEX1 BEX4 BNIP3 CDX2 CNTFR CRABP2 CYP26A1 DUSP6 ENO1 EPHA2 EZR FABP5 FGF17 FOXB1 GBX2 GLDC GREB1 HES3 ID2 IGFBP2 LDHA LHPP MAP1B MKRN1 NKX1-2 OAT PGK1 PKM PSIP1 SLC2A1 SLC2A3 SOCS2 SOX2 SOX3 TPI1 TUBA1A UCHL1 WNT5A

Column: elife-64819-supp5.xlsx-2_by_2_Gene_list_Intersect-Guibentif_Top350_Dias_NMP_Cluster_1_E8_0
Genes (34): APELA APOE ARL4C B3GNT7 BNIP3 BST2 CDH1 CHCHD10 EPCAM ERAS F2RL1 GRB7 HES3 ID2 ID3 MCC NECTIN2 NKX1-2 PCSK1N PDGFA PDPN PHC1 PIM2 PLS3 PTN RASGRP2 SLC16A3 SLC2A3 SLC7A3 SOX3 THY1 TRH UTF1 WNT8A

Column: elife-64819-supp5.xlsx-2_by_2_Gene_list_Intersect-Guibentif_Top350_Gouti_NMP_module_1_E8_5_module_2_E9_5
Genes (19): ALCAM CDH1 CDX1 CYP26A1 FGF17 FRZB FST GRSF1 ID3 INA POU5F1 PRTG RXRG SOCS2 TUBA1A UCHL1 UPP1 WNT5A WNT8A

Column: elife-64819-supp5.xlsx-2_by_2_Gene_list_Intersect-Dias_NMP_Cluster_1_E8_0_Gouti_NMP_module_1_E8_5_module_2_E9_5
Genes (7): CDH1 HES1 ID3 IFIH1 PDK1 SCN2B WNT8A

Column: elife-64819-supp5.xlsx-chickenvsmousevshumanNMPs-Item
Genes (100): ANP32B APCDD1 AXIN2 B3GNT7 CCND1 CCND2 CDH2 CDX1 CDX2 CDX4 COX7C CRABP2 CXXC5 DUSP5 EEF1D ENO1 EPHA1 EPHA4 EVX1 FABP5 FBLN1 FGF17 FGF19 FGF8 FOXB1 FSCN1 FST GAD1 GAP43 GAPDH GBX2 GCNT1 GJA1 GPM6A GREB1 H2AZ1 H2AZ2 HDGF HES6 HEXB HMGB3 HOXA1 HOXA3 HOXA4 HOXA5 HOXA7 HOXA9 HOXB7 HOXB8 HOXB9 HOXC9 HOXD4 IER2 IGDCC3 IL17RD JPT1 LDHA LDHB LEF1 MACROH2A2 MAP1B MBNL3 MDK MKRN1 MSX1 NKD1 NKX1-2 NPM1 NPM3 NXN P4HB PKM PPIA PRTG PTK7 RACK1 RANBP1 RBP1 ROR2 RPS2 SKAP2 SLC2A1 SLC2A3 SNX10 SP5 SP8 SSBP1 STMN1 TBXT TCF7 TMA7 TMEM123 TUBA1A TUBA1B TUBB2B WLS WNT3A WNT5A WNT5B WNT8A
